Paper: PMC8174362
Source: Rummagene, which extracts columns of genes from supplementary tables. Genes are given as human symbols even where the study used another organism, and not in the table's order.

Column: JAH3-10-e019667-s003.xlsx-proteom_manifest_HF-Gene_ID
Caption: independent studies by comparing the dysregulation patterns of their reported markers (Figure 5A, Table **S4**)  Table S4  Click here for additional data file
Genes (123): ADAM9, AKR7A2, APOA1, APOB, APOD, APP, AREG, BCL2L1, BID, BOC, C3, CA3, CCDC80, CCL11, CCL5, CD163, CD300C, CD47, CD59, CFL1, CHRDL1, CLIC1, CNTN4, COL8A1, COLEC11, CTSB, CX3CL1, CXCL10, CXCL12, CXCL9, DPT, DSC2, ECE1, EFNA4, EFNB1, ENO2, ENTPD1, EPS15L1, ESM1, F10, F3, FCN3, FGF1, FGF7, FLRT2, FRZB, FSTL3, FYN, GSN, GZMA, HAAO, HAPLN1, HCK, HEMK2, HINT1, HMGN1, HNRNPAB, HS6ST1, HSPB1, IFNGR1, IGFBP4, IL10, IL15RA, IL17RC, IL17RD, IL18R1, IL1R1, IL1R2, IL33R, IL6R, JAK2, JAM3, KPNA2, KPNB1, KRAS, LSAMP, LTBP4, MAP2K1, MAPK8, MAPKAPK2, MATN2, MRC1, MRC2, NAMPT, NME2, NOTCH2, NPPA, NPPB, NTF3, PDE5A, PGD, PIAS4, PLA2G2A, PLXNC1, POSTN, PPA1, PPIA, PRDX1, PRDX6, PRKCD, PROS1, PSMD7, SEMA5A, SEMA6B, SERPINA3, SERPINE1, SERPINE2, SFRP1, SIGLEC7, SNCA, SPHK1, STAT3, THBS1, TIMP2, TIMP3, TKT, TLR2, TNFRSF11B, TNFRSF1A, UBE2L3, UCHL1, UNC5C, VEGFC

Column: JAH3-10-e019667-s003.xlsx-proteom_early_HF-Gene_ID
Caption: independent studies by comparing the dysregulation patterns of their reported markers (Figure 5A, Table **S4**)  Table S4  Click here for additional data file
Genes (994): A2M, ABL1, ABL2, ACAN, ACE2, ACP1, ACP5, ACVR1B, ACVRL1, ADAM12, ADAM9, ADAMTS1, ADAMTS13, ADAMTS15, ADAMTS4, ADAMTS5, ADCYAP1, ADGRE2, ADGRE5, ADIPOQ, ADM, ADSL, AGER, AGT, AIF1, AIMP1, AIP, AK1, AKR1A1, AKR7A2, AKT2, ALCAM, ALDOA, AMIGO2, ANG, ANGPT1, ANGPT2, ANGPT4, ANGPTL3, ANGPTL4, ANK2, ANP32B, ANXA1, ANXA2, ANXA5, ANXA6, APOA1, APOB, APOD, APOE, APOL1, APOM, APP, AREG, ARG1, ARID3A, ARPP19, ARSA, ARSB, ARTN, ASGR1, AURKA, AURKB, AZU1, B2M, BAD, BCAM, BCAN, BCAR3, BCL2, BCL2A1, BCL2L1, BCL2L2, BCL6, BDNF, BGN, BID, BIRC3, BIRC5, BIRC7, BMP1, BMP6, BMP7, BMPER, BMPR1A, BMPR2, BMX, BOC, BRF1, BSG, BST1, BTC, BTK, C1QBP, C2, C3, C4A, C5, C6, C7, CA1, CA13, CA2, CA3, CA4, CA6, CA9, CADM1, CADM3, CALR, CAMK1, CAMK1D, CAMK2A, CAMK2B, CAMK2D, CAMKK1, CAPG, CASP10, CASP2, CASP3, CAST, CAT, CBX5, CCDC80, CCL11, CCL13, CCL16, CCL18, CCL19, CCL2, CCL21, CCL22, CCL28, CCL5, CCL7, CCL8, CCNB1, CD109, CD163, CD177, CD200, CD200R1, CD209, CD22, CD226, CD244, CD27, CD274, CD300C, CD33, CD36, CD38, CD4, CD40LG, CD47, CD48, CD55, CD59, CD5L, CD63, CD80, CD83, CD84, CD86, CD93, CDC37, CDC42BPB, CDH1, CDH12, CDH15, CDH2, CDH3, CDH5, CDH6, CDKN1B, CDNF, CDON, CEBPB, CFB, CFD, CFH, CFI, CFL1, CFP, CGA, CHEK1, CHEK2, CHI3L1, CHIT1, CHKB, CHL1, CHRDL1, CHST15, CHST2, CHST6, CKAP2, CKB, CKM, CLEC11A, CLEC4M, CLEC7A, CLIC1, CLU, CMA1, CMPK1, CNDP2, CNTFR, CNTN1, CNTN2, CNTN4, COL18A1, COL23A1, COL8A1, COLEC11, COLEC12, COMMD7, COTL1, CPE, CPNE1, CRELD1, CRK, CRTAM, CRYZL1, CSF1, CSF1R, CSF3, CSF3R, CSK, CSNK2A1, CSRP3, CST3, CST7, CTF1, CTLA4, CTSA, CTSB, CTSC, CTSD, CTSF, CTSG, CTSH, CTSS, CTSV, CTSZ, CX3CL1, CXCL1, CXCL10, CXCL11, CXCL12, CXCL16, CXCL8, CXCL9, CYCS, DAPK2, DBNL, DCN, DCTN2, DCTPP1, DDR1, DDR2, DDX19B, DHH, DIABLO, DKK1, DKK3, DKKL1, DLL1, DLL4, DNAJB1, DNAJC19, DPP7, DPT, DSC2, DSC3, DSG1, DUSP3, DYNLL1, DYNLRB1, DYRK3, ECE1, ECM1, EDA, EDA2R, EEF1B2, EFEMP1, EFNA3, EFNA4, EFNA5, EFNB1, EFNB2, EFNB3, EGF, EGFR, EHMT2, EIF4A3, EIF4EBP2, EIF4H, EIF5, EIF5A, ELANE, ENG, ENO1, ENO2, ENTPD1, ENTPD3, ENTPD5, EPB41, EPHA1, EPHA2, EPHA3, EPHA5, EPHB2, EPHB4, EPOR, EPS15L1, ERAP1, ERBB2, ERBB3, ERBB4, EREG, ERP29, ESD, ESM1, ESR1, ETHE1, F10, F2, F3, F5, FABP3, FABP5, FAM107A, FAM107B, FAP, FAS, FASLG, FCAR, FCER2, FCGR1A, FCGR2A, FCGR2B, FCGR3B, FCN1, FCN2, FCN3, FER, FGF1, FGF12, FGF17, FGF18, FGF2, FGF23, FGF5, FGF7, FGF9, FGFR1, FGFR2, FGFR3, FGFR4, FGR, FLRT2, FLRT3, FLT3, FLT3LG, FLT4, FN1, FRZB, FST, FSTL1, FSTL3, FTCD, FYN, GAPDH, GAS1, GCKR, GDF11, GDF15, GDF9, GDI2, GDNF, GFAP, GFRA1, GFRA2, GFRA3, GHR, GHRL, GNLY, GNS, GOT1, GP1BA, GP6, GPC2, GPC3, GPC5, GPC6, GPD1, GPI, GPNMB, GPT, GRAP2, GRB2, GREM1, GRK2, GRN, GSN, GSTP1, GZMA, GZMB, GZMH, HAAO, HAMP, HAPLN1, HAT1, HAVCR2, HBB, HBEGF, HCK, HDAC8, HEMK2, HGF, HGFAC, HHLA2, HIBADH, HIF1A, HINT1, HIPK3, HK1, HK2, HMGB1, HMGCR, HMGN1, HMOX2, HNRNPA2B1, HNRNPAB, HNRNPK, HP, HPGD, HPX, HRG, HS6ST1, HSD17B1, HSD17B10, HSP90AB1, HSPA8, HSPB1, HSPD1, HTRA2, ICAM1, ICAM2, ICAM3, ICAM5, ICOSLG, IDE, IDS, IDUA, IFNAR1, IFNGR1, IFNGR2, IGF1, IGF1R, IGF2R, IGFBP1, IGFBP2, IGFBP3, IGFBP4, IGFBP5, IGFBP6, IGFBP7, IL10, IL10RA, IL10RB, IL11, IL12A, IL12RB1, IL12RB2, IL13RA1, IL15RA, IL16, IL17D, IL17RA, IL17RB, IL17RC, IL17RD, IL18BP, IL18R1, IL18RAP, IL1B, IL1R1, IL1R2, IL1RAP, IL1RN, IL20RA, IL22RA1, IL23A, IL24, IL27RA, IL2RA, IL2RG, IL33R, IL34, IL36R, IL3RA, IL4R, IL5, IL5RA, IL6, IL6R, IL6ST, IL7, IL7R, IMPDH1, IMPDH2, ING1, INHBA, INSR, IRF1, ISG15, ISLR2, ITGA1, ITGAV, ITGB1, ITGB5, ITIH4, JAG1, JAG2, JAK2, JAM2, JAM3, JAML, JUN, KAT6A, KDR, KEAP1, KIF23, KIRREL3, KIT, KLK11, KLK14, KLK7, KLKB1, KLRF1, KPNA2, KPNB1, KRAS, KRT18, KYNU, L1CAM, LAG3, LAMA1, LAMB1, LAMC1, LAYN, LCK, LCMT1, LCORL, LDHB, LDLR, LEP, LGALS2, LGALS3, LGALS3BP, LGALS4, LGALS8, LGALS9, LGMN, LIFR, LILRB1, LILRB2, LIN7B, LMAN2, LMNB1, LPO, LRIG3, LRP1, LRP1B, LRP8, LRPAP1, LRRK2, LRRTM1, LSAMP, LTA4H, LTB, LTBP4, LTBR, LTF, LUM, LY86, LY9, LYN, LYPD3, LYVE1, LYZ, MAP2K1, MAP2K2, MAP2K4, MAPK1, MAPK11, MAPK12, MAPK13, MAPK14, MAPK3, MAPK8, MAPK9, MAPKAPK2, MAPKAPK3, MAPKAPK5, MAPT, MASP1, MATK, MATN2, MATN3, MB, MBD4, MCL1, MDH1, MDK, MDM2, MED1, MET, METAP1, METAP2, MFGE8, MICA, MICB, MIF, MMP14, MMP16, MMP17, MMP2, MMP8, MMP9, MPL, MPO, MRC1, MRC2, MSLN, MSN, MSR1, MST1R, MSTN, MUC1, MYBPC1, MYC, NAAA, NACA, NAGK, NAMPT, NANOG, NAPA, NBL1, NCAM1, NCK1, NCR1, NEGR1, NGF, NID1, NID2, NLGN4X, NME1, NME2, NMT1, NOTCH1, NOTCH2, NOTCH3, NPPA, NPPB, NR3C1, NRCAM, NRG1, NRG4, NRP1, NRXN1, NRXN3, NSFL1C, NTF3, NTN1, NTN4, NTRK1, NTRK2, NTRK3, NUDCD3, OAS1, OCIAD1, OLFM4, OLR1, OMD, OPCML, OSM, P4HB, PA2G4, PAFAH1B2, PAK3, PAK6, PAPPA, PARK7, PCNA, PCSK7, PDCD1LG2, PDE11A, PDE1A, PDE2A, PDE3A, PDE4D, PDE5A, PDE7A, PDE9A, PDGFA, PDGFB, PDGFC, PDGFRA, PDGFRB, PDIA3, PDK1, PDPK1, PDXK, PDXP, PEBP1, PECAM1, PES1, PEX5, PFDN5, PGAM1, PGD, PGF, PGK1, PGM1, PIAS4, PIGR, PIK3CG, PIM1, PKM, PLA2G2A, PLA2G5, PLA2G7, PLAT, PLAU, PLAUR, PLCG1, PLG, PLK1, PLXNB2, PLXNC1, POMC, PON1, POR, POSTN, PPA1, PPBP, PPIA, PPIB, PPID, PPIE, PPIF, PPP3R1, PRDX1, PRDX5, PRDX6, PRKACA, PRKCA, PRKCB, PRKCD, PRKCI, PRKCQ, PRKCZ, PRLR, PROK1, PROS1, PRSS27, PSMA1, PSMA2, PSMA6, PSMD7, PSME1, PSME3, PSPN, PTEN, PTGS2, PTHLH, PTK2, PTK6, PTN, PTPN1, PTPN11, PTPN2, PTPN6, RAC1, RAC3, RAD51, RAN, RARRES2, RASA1, RB1, RBM39, RBP4, RELT, RET, RGMA, RGMB, RNASEH1, RNF43, ROBO3, ROR1, RPS27A, RPS3, RPS3A, RPS6KA3, RPS6KA5, RPS7, RSPO3, RTN4R, S100A12, S100A4, S100A6, S100A9, SBDS, SCARB2, SCARF1, SCARF2, SECTM1, SELE, SELL, SELP, SEMA3A, SEMA5A, SEMA6A, SEMA6B, SERPINA1, SERPINA10, SERPINA3, SERPINA5, SERPIND1, SERPINE1, SERPINE2, SERPINF1, SERPINF2, SERPING1, SET, SEZ6L2, SFN, SFRP1, SFTPD, SGTA, SH2D1A, SHBG, SHC1, SIGLEC1, SIGLEC7, SIGLEC9, SIRPA, SIRT2, SKP1, SLAMF6, SLAMF7, SLC25A18, SLITRK5, SLPI, SMAD2, SMAD3, SMOC1, SMPDL3A, SNAP25, SNCA, SNRPF, SNX4, SOD1, SOD2, SOD3, SORCS2, SPARC, SPARCL1, SPHK1, SPHK2, SPINT1, SPINT2, SPOCK1, SPOCK2, SPON1, SPP1, SPTAN1, SRC, SSRP1, STAB2, STAT1, STAT3, STAT6, STC1, STIP1, STK16, STK17B, STUB1, STX1A, SUMO3, SYNCRIP, TAGLN2, TBK1, TBP, TEC, TEK, TF, TFF3, TFPI, TG, TGFB2, TGFB3, TGFBI, TGFBR2, TGFBR3, THBS1, THBS2, THBS4, THPO, TIE1, TIMP1, TIMP2, TIMP3, TK1, TKT, TLR2, TLR4, TNC, TNF, TNFAIP6, TNFRSF10A, TNFRSF10B, TNFRSF10D, TNFRSF11A, TNFRSF11B, TNFRSF12A, TNFRSF13B, TNFRSF13C, TNFRSF14, TNFRSF19, TNFRSF1A, TNFRSF1B, TNFRSF21, TNFRSF4, TNFRSF8, TNFRSF9, TNFSF13B, TNFSF14, TNFSF15, TNFSF4, TNFSF8, TNNI2, TNNI3, TNNT2, TOP1, TP53, TPI1, TPM1, TPM2, TPM4, TPO, TPSB2, TPSG1, TPT1, TSLP, TXNDC12, TYK2, TYMS, TYRO3, UBB, UBC, UBE2G2, UBE2I, UBE2L3, UBE2N, UCHL1, UFC1, UFM1, ULBP1, ULBP2, UNC5C, USP25, VAV1, VCAM1, VEGFA, VEGFC, VIP, VTA1, VTN, VWF, WNK3, XPNPEP1, XRCC6, YES1, YWHAB, YWHAE, YWHAG, YWHAH, YWHAQ, YWHAZ, ZAP70, ZNRF3

Column: JAH3-10-e019667-s003.xlsx-fetal_TFs_Spurrell19-TF_name
Caption: independent studies by comparing the dysregulation patterns of their reported markers (Figure 5A, Table **S4**)  Table S4  Click here for additional data file
Genes (92): AHR, ARID2, ARID3A, ARNT, ATF7, BACH1, BATF, BCL6, CEBPA, CEBPB, CUX1, E2F1, E2F2, E2F3, E2F4, E2F6, E2F7, ELF1, EOMES, ESRRA, FOXM1, FOXO3, FOXP1, GATA1, GATAD1, GLI2, GLI3, HNF4G, ID3, IRF1, IRF4, JARID2, KDM5A, KLF1, KLF9, KMT2A, LYL1, MAFB, MEF2B, MEIS2, MYBL2, MYCN, MYNN, MYOD1, NANOG, NFE2, NFE2L1, NFE2L2, NFKB1, NFKBIA, NFYC, NR1H2, ONECUT1, PBX3, POU2F1, PPARA, PPARD, PROX1, RFX5, RFXANK, RFXAP, RUNX1, RXRB, RXRG, SATB1, SIX2, SMAD4, SMAD5, SMARCC1, SNAI2, SOX11, SOX2, SPI1, SRF, STAT1, STAT2, STAT3, STAT5A, STAT5B, TBP, TEAD4, TFAP2C, TFDP1, ZBTB7A, ZC3H8, ZEB2, ZHX1, ZHX2, ZNF175, ZNF263, ZNF274, ZNF766

Column: JAH3-10-e019667-s003.xlsx-fetal_TFs_GSE52601-TF_name
Caption: independent studies by comparing the dysregulation patterns of their reported markers (Figure 5A, Table **S4**)  Table S4  Click here for additional data file
Genes (56): BACH1, BACH2, BCL6, CEBPB, E2F1, E2F2, E2F3, E2F4, E2F6, E2F7, ESR1, ESRRA, FOXM1, FOXO3, FOXO4, GLI2, HNF4A, HNF4G, IKZF1, IRF3, KLF2, KMT2A, MAZ, MBD1, MEF2B, MYB, MYBL2, MYC, MYCN, MYNN, NFE2L1, NFKB1, NFKB2, NFYC, NONO, NR1H2, POU2F1, PPARA, PPARD, PPARG, RFX5, RFXANK, RFXAP, RXRB, RXRG, SMAD5, SNAPC4, STAT1, STAT5A, STAT5B, TCF4, TFDP1, TGIF2, ZBED1, ZNF274, ZNF766

Column: JAH3-10-e019667-s001.xlsx-TF_activities-RegulonName
Caption: BH corrected P values were calculated for each test and are available in Table **S3**  Table S3  Click here for additional data file
Genes (343): ADNP, AHR, AR, ARID1A, ARID1B, ARID2, ARID3A, ARNT, ASCL1, ATF1, ATF2, ATF3, ATF4, ATF6, ATF6B, ATF7, ATRX, BACH1, BACH2, BATF, BCL11A, BCL3, BCL6, BHLHE22, BHLHE40, CEBPA, CEBPB, CEBPD, CEBPE, CEBPG, CLOCK, CREB1, CREB3, CREB3L1, CREB3L2, CREB3L3, CREB3L4, CREB5, CREM, CTCF, CTCFL, CUX1, DDIT3, DEAF1, DNMT1, DNMT3B, DUX4, E2F1, E2F2, E2F3, E2F4, E2F5, E2F6, E2F7, EBF1, EGR1, EGR2, EHF, ELF1, ELF3, ELF5, ELK1, ELK4, EOMES, ERG, ESR1, ESRRA, ETS1, ETS2, ETV1, ETV4, ETV6, FLI1, FOS, FOSB, FOXA1, FOXJ2, FOXK1, FOXK2, FOXL2, FOXM1, FOXO1, FOXO3, FOXO4, FOXO6, FOXP1, FOXP2, GABPA, GATA1, GATA2, GATA3, GATA4, GATA6, GATAD1, GFI1B, GLI1, GLI2, GLI3, GRHL2, HBP1, HES1, HEY1, HHEX, HIF1A, HINFP, HMBOX1, HMGA1, HNF1B, HNF4A, HNF4G, HOXA1, HOXA10, HOXA9, HOXB13, HOXB7, HSF1, ID3, IKZF1, IRF1, IRF2, IRF3, IRF4, IRF8, IRF9, JARID2, JUN, JUNB, JUND, KDM5A, KDM5B, KLF1, KLF13, KLF2, KLF3, KLF4, KLF5, KLF6, KLF9, KMT2A, KMT2B, LEF1, LYL1, MAF, MAFB, MAFF, MAFG, MAFK, MAX, MAZ, MBD1, MEF2A, MEF2B, MEF2C, MEIS1, MEIS2, MIER1, MITF, MNT, MTA1, MTA2, MTA3, MXI1, MYB, MYBL2, MYC, MYCN, MYNN, MYOD1, NANOG, NCOA1, NCOA2, NCOA3, NCOR1, NCOR2, NEUROD1, NFATC1, NFATC2, NFATC3, NFE2, NFE2L1, NFE2L2, NFIA, NFIC, NFKB1, NFKB2, NFKBIA, NFYA, NFYB, NFYC, NONO, NPAS2, NR1H2, NR1H3, NR1H4, NR1I2, NR2C2, NR2F1, NR2F2, NR2F6, NR3C2, NR4A1, NR5A2, NRF1, ONECUT1, OTX2, PAX5, PAX6, PAX8, PBX2, PBX3, PDX1, PITX1, PKNOX1, POU2F1, POU2F2, POU3F2, POU4F2, POU5F1, PPARA, PPARD, PPARG, PRDM1, PRDM14, PROX1, RARA, RARB, RARG, RCOR1, REL, RELA, RELB, RFX1, RFX2, RFX5, RUNX1, RUNX2, RUNX3, RXRB, RXRG, SATB1, SIX2, SIX5, SMAD1, SMAD2, SMAD3, SMAD4, SMAD5, SMAD7, SMARCC1, SMARCC2, SNAI1, SNAI2, SNAPC4, SOX10, SOX11, SOX13, SOX2, SOX6, SP1, SP2, SP3, SP4, SPI1, SPIB, SREBF1, SREBF2, SRF, SSRP1, STAT1, STAT2, STAT3, STAT5A, STAT5B, TAF1, TAL1, TBP, TBX21, TBXT, TCF12, TCF25, TCF3, TCF4, TCF7, TCF7L1, TCF7L2, TEAD1, TEAD2, TEAD3, TEAD4, TFAP2A, TFAP2C, TFAP4, TFDP1, TGIF2, THAP1, THAP11, THRA, THRB, TP53, TP63, TP73, TSC22D4, TWIST1, TWIST2, UBTF, USF1, USF2, VDR, WT1, XBP1, YBX1, YY1, ZBED1, ZBTB11, ZBTB16, ZBTB33, ZBTB7A, ZC3H8, ZEB1, ZEB2, ZFX, ZHX1, ZHX2, ZKSCAN1, ZNF143, ZNF165, ZNF175, ZNF197, ZNF217, ZNF24, ZNF263, ZNF274, ZNF382, ZNF384, ZNF584, ZNF589, ZNF592, ZNF639, ZNF644, ZNF740, ZNF766, ZNF83, ZNF92
